Paper: PMC9636553
Source: Rummagene, which extracts columns of genes from supplementary tables. Genes are given as human symbols even where the study used another organism, and not in the table's order.

Column: main.nxml--Gene_name
Caption: by hsa-miR-12136 and hsa-miR-8485, therefore, these miRNAs were taken into consideration for future study. **Table 4**  Degree and betweenness centrality of the hub genes obtained from CytoscapeEP300SRCSTAT3GRB2PTPN11MAPK1SMAD2PIK3CAPIK3R1JAK2CDK1VEGFAMAPK14CBLRUNX2CREB1YAP1EZH2NOTCH1EGFFOXO1ITGB1PTPN1BMP2IRS1PPP1CCCCNA2RNF2METINSRSMAD1SUZ12PPARGC1AERBB4PPP2R1AKAT2BITGB3SIRT1IGF1RSTAT5ASTAT5BWWTR1CAV1SP1GNAQ
Genes (45): BMP2, CAV1, CBL, CCNA2, CDK1, CREB1, EGF, EP300, ERBB4, EZH2, FOXO1, GNAQ, GRB2, IGF1R, INSR, IRS1, ITGB1, ITGB3, JAK2, KAT2B, MAPK1, MAPK14, MET, NOTCH1, PIK3CA, PIK3R1, PPARGC1A, PPP1CC, PPP2R1A, PTPN1, PTPN11, RNF2, RUNX2, SIRT1, SMAD1, SMAD2, SP1, SRC, STAT3, STAT5A, STAT5B, SUZ12, VEGFA, WWTR1, YAP1
